Paper: PMC8124690
Source: Rummagene, which extracts columns of genes from supplementary tables. Genes are given as human symbols even where the study used another organism, and not in the table's order.

Column: cancers-13-02181.nxml--Unnamed_0
Caption: CDKs. There are still some orphan CDKs whose cyclin partners have not been identified (**Table 1**)  The different known members of the CDK family, their regulating cyclin partners (except CDK5) and their general functionsCDK1CDK2CDK4CDK5CDK6CDK7CDK8CDK9CDK10CDK12CDK13CDK14CDK15CDK16CDK17CDK18CDK19CDK20CDK21
Genes (18): CDK1, CDK10, CDK12, CDK13, CDK14, CDK15, CDK16, CDK17, CDK18, CDK19, CDK2, CDK20, CDK4, CDK5, CDK6, CDK7, CDK8, CDK9
